Paper: PMC10334673
Gene lists read by software from the paper's tables and supplementary files (Rummagene). Names were converted to human gene symbols, whatever the organism studied; row order is not kept.

Column: 12967_2023_Article_4315.pdf-1-MMP-1
Genes (5): MMP9, MMP8, MMP7, MMP2, MMP3
